Source: Rummagene, which extracts columns of genes from supplementary tables. Genes are given as human symbols even where the study used another organism, and not in the table's order.

Genes (8): TFRC, FTH1, HAMP, BMP6, IL6, ACTB, SLC40A1, NOS2
Column: fvets-07-596379.nxml--Official_symbol
Caption: to the target genes. The forward and reverse primer sequences used are summarized in **Table 3**  Primer sequences used for qPCRHAMPSLC40A1IL6NOS2FTH1LOC100669763BMP6TFRCACTB

Paper: PMC7661576
